Gene lists read by software from the paper's tables and supplementary files (Rummagene). Names were converted to human gene symbols, whatever the organism studied; row order is not kept.

Genes (756): PPP2CB, FOXM1, PRKCA, FGF18, PLAT, GAS1, DLL3, BRCA1, GZMM, HGF, TCEAL1, TGFBR2, HDAC11, TIE1, HEMK1, JUN, ATM, B3GNT3, H2BC9, ORC6, SP1, BMP8A, JCAD, ADAM12, PTEN, MTOR, ABCA8, IL13RA1, IRX1, RAC2, SYTL4, CDH5, PIM1, DDX39A, UBE2C, CCND1, TWIST1, RFC4, MLLT3, GRB7, BRCA2, BIRC5, CLEC14A, CCL3L1, BAMBI, CXCL13, WNT7B, FGL2, ELOVL2, CXCL9, LIFR, HDAC2, PKMYT1, BAG1, DDB2, HELLS, CCND2, ADM, ANLN, PTGDS, CD68, KRT17, ENO1, MAP2K4, TLR4, SCUBE2, H2BC26, EP300, POPDC3, CKS1B, EIF4EBP1, CEACAM5, DKK1, ITGB1, HLA-DPA1, PDCD1LG2, ID4, PGK1, TFDP1, NOTCH1, SMAD3, BCAS1, CETN2, KAT2B, S100A14, PLAAT4, LEPR, MUC1, BNC2, CDKN1A, CDCA5, DLGAP5, WEE1, HOXB13, MRE11, IL7R, FLNC, BNIP3, IL6, IL4R, COL7A1, COL11A1, CAMK2B, ATOSA, FZD9, FGFR2, ERBB2, HAPLN1, EGF, JAM2, SPP1, ASPM, PPARG, MED1, ALDH1A1, FANCF, CCL21, TWIST2, NR4A3, CKB, KIAA0040, EYA4, JAK1, AR, HSPA2, NFATC1, SPDEF, GPC4, CACNG1, GRIN1, PCNA, FXYD3, RAD51C, XRCC3, NEIL1, SOCS3, CDKN2C, NUDT1, FGF9, CXADR, CXXC5, PIK3R1, NETO2, VEGFA, KDR, CDK6, CDKN2A, PDGFB, DLL1, AGTR1, FREM2, CDK1, RELN, SERPINB5, PREP, IL11RA, S1PR1, EXO1, SOX2, ID2, CDKN1B, SPN, CDH1, CHRNA5, HLA-DQA1, GDF5, HDAC5, NDC80, DUSP4, ROCK2, SMC1B, HES1, CDH3, VEGFD, BLVRA, MS4A2, KIF14, ZIC2, CD276, ZFPM2, RORB, PSAT1, SELE, BMP4, RNF103, TCF7L1, NKG7, CRYAB, COL9A3, RASGRP1, TMEM45B, HDAC1, CHIT1, PRKDC, CCNE1, CAV1, COMP, OCLN, SHMT2, CMKLR1, PAX8, EDNRB, WNT5A, NCAM1, ECM2, HLA-DMB, SERPINH1, NCAPH2, MAPK8IP2, KIT, RAD51, HLA-E, NOTCH2, ZEB2, MAPK10, SLC2A1, CACNG4, CLDN4, MME, BAX, TRIP13, BCL2A1, EYA1, IL3RA, PRKCB, CDC14B, KIFC1, OGN, KIF2C, GZMA, BMP6, KIF11, SACK1D, THY1, ELF3, LEF1, MIS18A, HLA-DRA, LAD1, ITGA6, MKI67, HLA-B, RASGRF1, IL12RB2, PARP1, DLL4, APOD, TPSAB1, POLQ, CALML5, GPX3, ZNF205, NTRK2, TYK2, TNFSF10, SKA3, CNTFR, MEOX2, SHE, CCNA2, WNT10A, TBC1D9, EGLN3, BTG2, ZEB1, FOXC1, PRKACB, TLX1, BCL2L1, ARNT2, GDF15, PLD1, MSR1, PDK4, GNG4, VIT, PMS2, TOP2A, TYMS, TEK, PRF1, CD274, GATA4, HK2, MYCN, CLDN1, FAP, SMO, SIX1, CDKN1C, HLA-DMA, EYA2, NUF2, KRT7, HIF1A, TCF4, EGLN2, NAT1, ACVRL1, SLPI, GADD45A, APH1B, PAX5, GNLY, ERCC1, PIK3CD, NOTCH3, PTTG1, MAF, BMPR2, TAP2, FGF10, COL4A6, HOXA5, STC1, PPARGC1A, TMPRSS2, LEP, NRXN3, MMP9, RASGRF2, PROM1, CBLC, IL10RA, TLE3, CEACAM6, FGF13, BBC3, SPRY2, KRT6B, COL2A1, PIK3R5, BCL6B, EIF3B, NGFR, FGF2, INHBA, ERBB4, HLA-A, PIK3CG, GJB2, CYBB, SOX9, CDKN2D, CCL2, TFF1, ACTR3B, PLA2G4F, PYCARD, AGT, GRB2, RBL2, FBN1, CLEC5A, MAML2, MAP3K12, SMURF2, F3, TTK, FZD10, DHRS2, ESR1, RBL1, ST6GALNAC2, RPS6KB1, NEIL3, CD27, WT1, FUT3, NUMBL, CCR5, TTYH1, EMCN, GADD45B, XRCC2, WNT11, CCNA1, SMAD4, TIMP4, PLA2G2A, TSPAN7, PTGS2, DCN, RB1, BMP7, FNBP1, TAPBP, CD44, DTX4, MLPH, CD84, MFNG, JAG1, SCARA5, RAD52, ACVR1B, CDC25B, SFRP4, DDR2, FAM124B, CFD, OLFML2B, ZBTB16, MMP7, SFN, NRCAM, MAPT, NPEPPS, NEO1, VIM, ASPN, KCNB1, GADD45G, ISG15, THBS4, STAT1, CDH2, TFF3, NSD3, PGR, LRP2, CACNA2D1, INHBB, DTX3, FLRT3, WNT5B, SHC4, CCNE2, ICAM1, MMP11, CCR1, NASP, BAIAP3, HLA-DPB1, FOS, LEFTY2, MAPK1, TNKS, IL20RB, ITGB3, H1-2, EDN1, APOE, FHL1, THBS2, PIK3R3, AXIN1, WNT2, AGR2, CACNA1D, CDC20, AURKB, NR4A1, PSMB7, HOXB3, PRLR, SERBP1, CD36, PLA1A, PDE9A, HDAC10, LPL, FSTL3, MMP14, RBX1, LAMC2, UBE2T, LAMA3, CCL7, COLEC12, CDC14A, FZD7, KIF23, PLCE1, SNAI1, FST, CDC25A, ADCY9, MCM3, PARP2, HDAC6, KLRK1, NEIL2, MAPK3, NUPR1, ALDOA, CACNA2D3, ROCK1, PIP, FGF12, TMPRSS4, SKP1, BAIAP2L1, HAS1, LAMB3, DEPDC1, RORA, MIA, MYCT1, RNASE2, DTX1, JAK2, EPAS1, ITPR1, VCAN, WIF1, HBB, ENPP2, SOCS2, ROBO4, AXIN2, FOXP3, SIGIRR, SUV39H2, LRRC32, ANGPT1, DUSP6, WRN, CCL5, SFRP2, LIF, IL1B, FGFR4, MMP3, ANXA9, ATP10B, PHGDH, CDCA8, ITGAV, MDM2, ETV7, SMAD5, SPRY1, JAG2, PRC1, BMPR1A, RASAL1, PRKAA2, RPS6KA5, SOCS1, TUBA4A, FGF7, PCK1, GTF2H2, FGF1, GHR, LFNG, CXCL10, AKT3, THBS1, PDCD1, PARP4, CACNG6, SNAI2, TAP1, IL2RB, IRF6, CD19, RAC3, EIF4E2, EREG, PIK3CA, IL6R, CENPF, HLA-C, MCM2, H3C10, LEMD1, TNN, TBX1, OAS3, CLDN7, PTGER3, FSTL1, IL1RN, CCNB1, COL6A3, CCL4, GREM1, CEP55, GZMB, TGFB3, MELK, CHEK2, FOXC2, CXCL12, WDR77, CCL8, IGF1R, PSMB9, AREG, WNT4, GGH, ZFYVE9, CPA3, PFDN2, HEG1, SOX10, GATA3, CDC7, COL27A1, BLM, TP53, ELK3, GRIN2A, CD8B, TSPAN1, SMAD1, MARCO, NRXN1, WNT6, LTB, HNF1A, KRT14, SRPX, SLC44A4, CKMT1A, MYC, HMGA1, RUNX3, NPR1, CACNA1H, EFNA3, MT1G, ESPL1, DKK2, S100A7, TNFAIP6, PPP2R1A, PBX3, IL22RA2, GASK1B, PDGFRA, CREBBP, HLA-DRB1, ACVR1C, HOXA7, CA12, EFNA5, CD163, FLI1, BMPR1B, IL20RA, BAD, SPC25, PALMD, MYBL2, PLCB1, MUS81, TYMP, IDO1, DNAJC12, HLA-DQB1, FOXA1, GZMH, MAD2L1, DPT, CLDN3, BORCS7, E2F5, CXCL8, CD1E, PTCH1, SLC39A6, FOSL1, PSMB10, IL2RA, PPP2R2C, NSD1, ATAD2, CD34, IL1R2, MMRN2, HDC, ITGB6, TNKS2, ISM1, CDKN2B, CSF3R, ID1, EIF2AK3, JAK3, FZD8, IBSP, RRM2, IFT140, RAD54L, IGF1, E2F1, BCL2, PLCB4, CDK4, CDC25C, IL24, CTSW, SFRP1, TGFB2, CHAD, LAG3, GSK3B, NFKBIZ, DSC2, CDKN3, PIK3R2, NDP, GABRP, PLA2G3, CD8A, KRT5, BMP2, GPR160, PRKX, PRKACA, GRIA3, SIDT1, CHI3L1, SKP2, PECAM1, EGFR, HLA-DOB, MET, BCL11A, CDCA7L, BBOX1, GLI3, CYP4F3, PLA2G4A, ARID1A, ADD1, SHC2, ETV4, BMP5, HOXA9, PDGFRB, CDC6, BDNF, CXCR6, RPS6KB2, TNF, FLT3, LTBP1, SPRY4, NOD2, CD24, MLH1, TIGIT, CCR2, POLD1, DIPK2B, SOX17, PALB2, AURKA, FGFR3, TGFB1, IKZF3, CXCL5
Column: pr5c00447_si_002.xlsx-S_Table_13-Gene

Paper: PMC12501945
